Paper: PMC10104118
Gene lists read by software from the paper's tables and supplementary files (Rummagene). Names were converted to human gene symbols, whatever the organism studied; row order is not kept.

Column: nihpp-2023.04.05.535806v1.nxml--Genes
Caption: genes that are differentially expressed in fresh HAM compared with blood-based monocyte-derived macrophages (MDM) (**Table 1**)  Thirty gene signature to differentiate MDM and HAM.These genes were carefully chosen based on their abundancy in HAM relative to MDM, from the literature and a previously generated AmpliSeq database from our laboratory (17, 20). Transcriptomic analysis was assessed from PBMC-derived differentiated MDM and fresh HAM after 2h adherence in culture. ‘RPM’ means ‘reads per million’, i.e., the count of how many reads map to the gene, divided by the total number of aligned reads and multiplied by one millionPPARGMARCODUSP1HBEGFOLR1MRC1MCEMP1EGR1FOSCES1CCL18MCL1HLA-DQA1CXCL3SERPING1ALOX5APCXCL5KLF4LGALS3BPALDH2PNPLA6MMP9TM4SF19CD84CCL22CD36A2MMMP7CHIT1TREM2
Genes (30): A2M ALDH2 ALOX5AP CCL18 CCL22 CD36 CD84 CES1 CHIT1 CXCL3 CXCL5 DUSP1 EGR1 FOS HBEGF HLA-DQA1 KLF4 LGALS3BP MARCO MCEMP1 MCL1 MMP7 MMP9 MRC1 OLR1 PNPLA6 PPARG SERPING1 TM4SF19 TREM2

Column: nihpp-2023.04.05.535806v1.pdf-10-MCEMP1
Genes (8): CCL18 CES1 CXCL3 EGR1 FOS HLA-DQA1 MCL1 SERPING1
